Paper: PMC2426710
Source: Rummagene, which extracts columns of genes from supplementary tables. Genes are given as human symbols even where the study used another organism, and not in the table's order.

Column: 1755-8794-1-20.nxml--Gene_symbol
Caption: (Table 3). An example of one such group, DNA repair, is given in Table **4**  RefSeq antisense transcripts differentially expressed between the normal and tumor lung tissue, from the unique Lung Cancer DSA research tool contentTP53BRCA2EXO1MNAT1BCCIPHMGB2SUPT16HCCNHPTTG1CHEK1CEBPGBLMCRY2TOP2AERCC5PRPF19RPA1TOPBP1CSNK1E
Genes (19): BCCIP BLM BRCA2 CCNH CEBPG CHEK1 CRY2 CSNK1E ERCC5 EXO1 HMGB2 MNAT1 PRPF19 PTTG1 RPA1 SUPT16H TOP2A TOPBP1 TP53
